Gene lists read by software from the paper's tables and supplementary files (Rummagene). Names were converted to human gene symbols, whatever the organism studied; row order is not kept.

Genes (19): AKT3 BCHE BIRC5 BNC2 CDC20 CDC45 CENPA FGF2 HJURP MELK PEG3 RRM2 SFN SHISAL1 SNCA TGFBR3 TPX2 TRPC4 UBE2C
Column: ol-17-01-0897.nxml--A_Upregulated_genes
Caption: of expression met this criterion, including 14 DEMs and 14 overlapping genes (Fig. 4, **Table V**)  Correlation between differentially expressed miRNAs and target genesMITFSNCAPDS5BSPARCFGF2GPM6ASTAT5BSPAG9C1orf21FOXN3BIRC5CENPFBNC2HJURP

Genes (14): BIRC5 BNC2 C1orf21 CENPF FGF2 FOXN3 GPM6A HJURP MITF PDS5B SNCA SPAG9 SPARC STAT5B
Column: ol-17-01-0897.nxml--Target_gene

Paper: PMC6313012
